Paper: PMC8140076
Gene lists read by software from the paper's tables and supplementary files (Rummagene). Names were converted to human gene symbols, whatever the organism studied; row order is not kept.

Column: 41467_2021_23294_MOESM3_ESM.xlsx-NCCs-Unnamed_1
Caption: Supplementary Data 2
Genes (75): ASCL1, BMP4, BMP6, BMP7, CALCA, CDH11, CHRNA3, DLL1, DLX2, DLX5, EGFLAM, ELAVL3, ETS1, ETV4, EYA1, FLI1, FOXC1, FOXD3, GBX2, GDF11, GDF7, HAPLN1, HNF1B, HOXB2, HOXD3, ISL1, ITGA4, LCP2, LMX1A, MAFB, MCAM, MEF2C, MEOX1, MSTN, MSX1, MSX2, NEUROD1, NEUROD4, NEUROG1, NEUROG2, NGFR, NHLH2, NKAIN4, NKX1-2, NTRK1, NTRK2, NTRK3, NUMB, OLIG3, PAK3, PAX3, PDGFRA, PHOX2B, PLP1, POU4F1, PRPH, PRRX1, PRRX2, RET, S100B, SIX1, SIX2, SNAI1, SNAI2, SOX10, SOX5, SOX8, SOX9, TFAP2A, TFAP2B, TGIF1, TWIST1, VIM, ZIC3, ZIC4

Column: 41467_2021_23294_MOESM3_ESM.xlsx-Gut_Tube-CDX2
Caption: Supplementary Data 2
Genes (37): CD9, CDH1, CLDN3, CLDN4, CLDN6, CLDN7, CMTM8, COL2A1, CPM, CRB3, CYP26A1, EPCAM, ESPN, FOXA2, GATA6, HAS2, IGFBP5, KRT19, KRT7, LGR5, LYZ, NKX2-1, PKDCC, PODXL, RAB15, RAB25, SOCS2, SOX17, SOX2, SPARC, SPINK1, STARD10, TGFB2, TOX3, TSPAN7, VEGFA, VIL1

Column: 41467_2021_23294_MOESM3_ESM.xlsx-Splanchnic_Mesenchyme-FOXF1
Caption: Supplementary Data 2
Genes (5): GATA4, GATA6, PDGFRA, PRRX2, TWIST1

Column: 41467_2021_23294_MOESM3_ESM.xlsx-Cardiogenesis-TBX5
Caption: Supplementary Data 2
Genes (18): ACTN2, BMP4, CXCR4, FGF10, GATA4, GATA6, HAND1, HAND2, HCN4, ISL1, MEF2C, MESP1, NKX2-5, PRRX1, RYR2, TBX1, TNNT2, TTN

Column: 41467_2021_23294_MOESM3_ESM.xlsx-Skeletal_Muscle_Somite-PAX3
Caption: Supplementary Data 2
Genes (28): ALDH1A2, CDH11, COL3A1, CXCL12, FGF17, FGF8, FOXC1, FOXC2, FOXD1, GATA4, GATA6, HAND2, HES7, LFNG, MEOX1, MEOX2, MESP1, MESP2, MIXL1, PAX7, RIPPLY2, SCX, TBX18, TBX6, TCF15, TNNI1, UNCX, WNT3A

Column: 41467_2021_23294_MOESM3_ESM.xlsx-Trunk_vs_Brain-HOXA3
Caption: Supplementary Data 2
Genes (12): EOMES, FOXG1, HOXA13, HOXA5, HOXA7, HOXB3, HOXB5, HOXB9, HOXC6, HOXC8, HOXC9, OTX2

Column: 41467_2021_23294_MOESM3_ESM.xlsx-Floor_Roof_Plate-SHH
Caption: Supplementary Data 2
Genes (12): ALDH1A2, BMP4, EPCAM, FOXA2, GDF11, GDF7, MAFB, MSX1, NTN1, SPON1, WNT5A, ZIC2

Column: 41467_2021_23294_MOESM3_ESM.xlsx-Neuronal_Specialization-MKI67
Caption: Supplementary Data 2
Genes (47): ALDH1A2, ASCL1, CALB1, CALCA, CHAT, CHRNA3, DLG4, DLL1, ELAVL3, EYA1, FOXP2, GAP43, HOXB6, HOXB9, HOXC6, HOXC9, ISL1, ISL2, LCP2, LHX3, MAP2, MAPT, MNX1, NEUROD1, NEUROD4, NEUROG1, NEUROG2, NGFR, NHLH2, NKX1-2, NKX6-1, NOS1, NTRK1, NTRK2, NTRK3, OLIG2, PAX6, PHOX2B, POU4F1, PRPH, RET, SIX1, SOX1, SOX2, SYP, TH, TUBB3

Column: 41467_2021_23294_MOESM3_ESM.xlsx-Neurotransmission-DLG4
Caption: Supplementary Data 2
Genes (20): CAMK2A, CHAT, GAD1, GAD2, GPHN, GRIA1, GRIA2, GRIN2A, HTR1A, HTR1B, HTR2A, HTR2C, MAOA, SLC17A6, SLC17A7, SLC32A1, SLC6A4, TH, TPH1, TPH2

Column: 41467_2021_23294_MOESM3_ESM.xlsx-Spinal_Progenitor_Domains-PAX6
Caption: Supplementary Data 2
Genes (16): DBX1, DBX2, FOXN4, GSX1, IRX3, IRX5, MSX1, NKX2-2, NKX6-1, NKX6-2, OLIG2, OLIG3, PAX3, PAX6, PAX7, PRDM12

Column: 41467_2021_23294_MOESM3_ESM.xlsx-Spinal_Interneuron_Domains-LHX2
Caption: Supplementary Data 2
Genes (23): BARHL1, BARHL2, DRGX, EN1, EVX1, EVX2, FOXD3, GATA2, GATA3, ISL1, LBX1, LHX1, LHX3, LHX5, LHX9, LMX1B, NKX2-2, PAX2, POU4F1, SIM1, SOX14, TLX3, VSX2
